Paper: PMC6821449
Gene lists read by software from the paper's tables and supplementary files (Rummagene). Names were converted to human gene symbols, whatever the organism studied; row order is not kept.

Column: v1.xml-Table_2-Gene_Symbol
Genes (5): ACE, ACTN3, CYP2C19, OXTR, TAS2R38
